Paper: PMC7615126
Source: Rummagene, which extracts columns of genes from supplementary tables. Genes are given as human symbols even where the study used another organism, and not in the table's order.

Column: EMS188097-supplement-Table_S3.xlsx-Sheet1-Gene
Caption: was the most prominently enriched RNA in Vγ4+ cells, while TRGV5 was significantly under-represented (**table S3**)
Genes (45): BHLHE40, TNFRSF18, MATN2, OASL, MCTP1, EPB41L2, CD247, KLHL23, SGCB, AHNAK, TXK, EXOC8, ZBTB33, CNN3, PLAUR, FUCA1, S100A6, FCGR3A, EMP1, STK24, MGAT4A, SCPEP1, NDRG1, TMED8, SH2D1B, PECAM1, ADAM19, SELENOP, DPYSL2, S100A4, PAG1, SLC9A6, GSN, CXCL14, NSMCE1, PDK3, MAP9, TUBB2A, FBXW11, BMPR2, BIVM, NDFIP2, KRT86, ICOS, FCER1G

Column: EMS188097-supplement-Data_S1.xlsx-Fig_1G-Vg234_CD103; EMS188097-supplement-Data_S1.xlsx-Fig_1G-Vg234_CD103neg; EMS188097-supplement-Data_S1.xlsx-Fig_1H-Vg234_CD103neg; EMS188097-supplement-Data_S1.xlsx-Fig_1H-CD8_CD103neg; EMS188097-supplement-Data_S1.xlsx-Fig_1I-Vg234_CD103; and 1 more
Genes (15): CD226, CD5, TIGIT, CD38, NCR3, KLRK1, ICOS, HAVCR2, ITGB2, CD96, KLRC1, CD69, KLRC2, CD101, PECAM1

Column: EMS188097-supplement-Data_S1.xlsx-Fig_1G-Mean
Genes (10): KLRK1, CD38, HAVCR2, KLRC2, CD226, NCR3, KLRC1, CD69, CD96, ICOS

Column: EMS188097-supplement-Data_S1.xlsx-Fig_1H-Mean
Genes (14): CD101, PECAM1, ITGB2, KLRC1, KLRC2, CD96, TIGIT, CD38, CD5, CD226, KLRK1, NCR3, CD69, HAVCR2

Column: EMS188097-supplement-Data_S1.xlsx-Fig_1I-Mean
Genes (13): PECAM1, TIGIT, CD101, CD96, KLRC2, HAVCR2, ICOS, NCR3, CD69, KLRK1, CD226, KLRC1, CD38

Column: EMS188097-supplement-Data_S1.xlsx-Fig_3I-Unnamed_0; EMS188097-supplement-Data_S1.xlsx-Fig_3I-Unnamed_46; EMS188097-supplement-Data_S1.xlsx-Fig_3J-Unnamed_0; EMS188097-supplement-Data_S1.xlsx-Fig_3J-Unnamed_45
Genes (6): TIGIT, PECAM1, ITGB2, CD38, CD5, KLRC2

Column: EMS188097-supplement-Table_S2.xlsx-Sheet1-gene_name
Caption: of paired CD103+ and CD103negVγ2/3/4+ T cell preparations from 4 control donors (Fig. 1C; **table S2**)
Genes (184): SUSD1, IFT70A, CLNK, PAK6, TRIT1, SLFN12, RCCD1, MGAT3, ATXN7L2, ZNF449, FIGNL1, LRRC23, CDC45, IGIP, ZNF565, ADGRG3, NELL2, PROKR1, ZBTB26, STS, ZBTB32, CA10, NMUR1, S1PR3, HBA2, ZFP69B, GPATCH3, DTHD1, SLFN13, URB2, HAVCR2, SYNGR3, ZNF239, SIRPB2, PAQR6, CDK5R1, SEC14L6, ZNF613, CCR7, IQSEC3, IRGM, NCEH1, ZNF248, KIR2DL4, CLCN5, CD6, TRO, PIGW, SRXN1, KLHL22, LZTFL1, NCR2, IL18R1, KLHL3, METTL24, ZNF256, PCDHA10, HASPIN, PPIL1, KLF7, ZFP92, ZBED2, IL17F, PTPRN2, TMEM52B, ADPRH, TMIGD2, TASL, FOLR2, TICAM2, LGI2, IRF5, FMO4, FSD1, SLC46A1, LEF1, WDCP, FIRRM, MAP3K8, ZNF34, GIPR, NIBAN3, SOWAHB, ZNF584, SH2D1A, SUV39H1, GZMK, AIF1L, AMPD3, SLC14A1, LCN10, TNFSF4, GZMA, ZNF683, ITPRIPL1, CCR9, KCNE4, RIPOR2, CAPN14, PAQR4, PMP2, ZNF845, ASAH2B, DDX11, HLA-DOB, SLC11A1, CLEC10A, ACKR4, CD274, PPP1R3E, KIFC1, NT5C1B, BRIP1, KCNA3, LY6G5B, SLC4A5, PPP1R3D, SPATA31G1, ITGB2, IRAK2, LAYN, KLHL34, ZNF35, GSTM3, ASB2, TIGD7, C1orf162, GDA, SPOCK2, ZNF473, CD300E, ZNF30, EFCAB7, ZNF345, AIM2, NOD1, FGF9, SELL, FAT4, TRPM6, CASTOR1, CLEC18C, CAPS2, FCRL4, ZNF282, ENTPD1, ZNF432, YAE1, KLHDC7B, BCL9, FGFRL1, KLF2, ZNF726, MANEAL, FZD4, ANK1, SH2D1B, RACGAP1, RAB23, ELFN1, COL7A1, CR2, AMZ1, SORL1, UBTD2, UGT1A8, ZNF549, SYT12, WWC2, ITGAX, PEG3, PROX2, CD5, EMILIN3, TIGIT, TSPAN32, SLC66A1, SIX4, ZNF738, NLRP6, EBI3, RNF212, LRRN3, DDTL
